Paper: PMC6857474
Source: Rummagene, which extracts columns of genes from supplementary tables. Genes are given as human symbols even where the study used another organism, and not in the table's order.

Column: DataSheet_1.docx-0-Gene_symbol
Caption: Rotor-Gene 6000 instrument (Corbett Research, Australia). Intron spanning and exon-specific primers (sequences provided in **Supplementary Table S1**)  Click here for additional data file
Genes (9): SOD2, SOD1, ENPEP, IL6, CDK2, AGTR1, GAPDH, HMOX1, PTGS2
